Gene lists read by software from the paper's tables and supplementary files (Rummagene). Names were converted to human gene symbols, whatever the organism studied; row order is not kept.

Genes (8): ATP5F1B B2M EEF1G GUSB RPL13A RPS18 SDHA TBP
Column: gkt965.pdf-2-Gene

Paper: PMC3902946
